Paper: PMC12390769 (part 13 of 23)
Gene lists read by software from the paper's tables and supplementary files (Rummagene). Names were converted to human gene symbols, whatever the organism studied; row order is not kept.

Column: CTM2-15-e70449-s002.xlsx-Table_S18-Unnamed_147
Genes (210): UBE4B, ALDH16A1, CALR, ALDH6A1, ALDH4A1, MECP2, SERINC1, ATPAF1, NRXN2, MAT2A, MTARC2, DHX15, ATP5F1B, CPPED1, DNM3, OGA, BSG, PYGB, ASPA, DMXL2, GDA, VWA5A, AARS1, WASL, RPL34, RAB21, AQP4, RPL36AL, CDIP1, VAPB, DBNL, ATP6V1C1, MAP2, DPYSL3, ACTR3B, NBAS, NECAB2, PDIA6, TECR, EIF3F, FN1, IGSF8, HINT1, ARHGEF9, NDUFS7, SDR39U1, SPR, CTNNB1, MPP1, TERF2IP, CARS1, CUTA, LPGAT1, CSNK2B, LRPPRC, STX8, GFAP, ABL2, PSIP1, GMPS, FLOT2, SHANK1, RAB14, HP1BP3, NTRK3, STOML2, ILF2, CHRM1, H4C2, DDRGK1, RGS7, ERP29, SCAMP1, NAPEPLD, HADH, PHYHIPL, EIF2S3, RUFY3, ATP6AP1, HSPA5, LARS1, CD47, GHDC, HSPA12A, BTN3A3, GOLPH3, ERC1, COX7C, GSTO1, CRELD1, DDX39B, SPP1, MCAM, NDUFA10, CPM, MAPK8, H1-0, PCSK1N, SPCS2, H1-4, HSPA4L, OMG, PSMA6, PANX1, IDH3A, MRPS18B, HMGCS1, HUWE1, CC2D1A, MAOB, XPOT, MAP1A, EXOC7, SLC12A5, MARS1, GSTP1, HNRNPR, AVL9, TALDO1, SYT12, NEFH, PHB1, FKBP5, PRKAR2A, TTC9, HSPA4, IQSEC1, NDUFA7, SCN2B, NDUFB4, PHACTR1, TXN2, EPN1, ISCA1, HNRNPM, RMDN3, VGF, FABP5, SYNJ1, CCK, RELCH, ATG16L1, PALM, HNRNPC, NCOA7, DCLK2, SSBP1, ECH1, MT-ND5, ELAVL1, RPL8, PTGR1, MGRN1, RAB2A, ACO2, FHIT, LGI1, HDAC2, HNRNPL, PRPF8, RPS16, HYOU1, HSD17B4, GPD1L, LUC7L2, RPL24, LMNA, AMPH, PC, RUVBL2, AP3S2, NEGR1, CMAS, GPM6A, SLC6A1, HSPG2, SEC24C, FCSK, CLDN11, ALCAM, KIAA1191, MACROH2A2, PRDX6, DNAJA3, SYT2, TPPP3, PIP4P2, NECAP1, USP14, ASAH1, ACAD9, IRGQ, RHEB, MATR3, NOLC1, MAST3, SEMA4D, ME3, UBA1, BABAM2, PRDX5, PIP4K2A, IDH2, HNRNPU, DCPS, PSMD11, MTX2, MRAS, BRSK2, AKAP10

Column: CTM2-15-e70449-s002.xlsx-Table_S18-Unnamed_154
Genes (197): PPP2R2C, PRKAR2A, ACO2, PPP1CA, SEPTIN2, NCOA7, SLC8A2, SLC44A1, PIP5K1C, IDH1, NT5C2, SNRPF, CD44, SYN2, WDR11, TAGLN2, SH3GL1, THOP1, CLDN11, ITPKA, GDA, OGA, MRPL39, VGF, TMEM263, GNB5, VWA1, CALB1, THEM6, TMX1, ADAM10, CAPN2, LZTFL1, PADI2, AGAP2, PTPN11, ENPP6, RAP1B, EHD3, MADD, CRMP1, DYNLRB1, FAM171B, TAGLN, ANXA6, DNM2, PTPRA, SEC62, NDUFA7, MRPL45, CPPED1, NT5DC3, LRRC59, PPOX, LGI3, SYNJ1, RCN2, CDIP1, ANXA2, PRKCG, SAE1, SDHAF4, MTMR10, NSF, RTN4IP1, COPS3, CTNND2, PALM, CDH2, PPT1, ATP6V1B2, AGT, ATXN10, COTL1, UBR4, PGBD5, KIFBP, NBAS, CASKIN1, RPL24, PACSIN1, SCG3, KIAA0513, MPP1, ELMO1, BANF1, CAD, GPCPD1, GTF2I, PITHD1, MFN2, CLTA, MAST3, CTNNB1, GDI1, EEF2, SVIP, SGIP1, ASAH1, TBC1D24, SHANK3, CRYZL1, AMPH, PPFIA3, PRKAR1A, GPX4, PLPPR4, MT-ND5, MCCC2, FGA, MRPS18B, TRNT1, OXR1, LMNB2, TF, FAIM2, EIF4G2, CAMKV, NRXN3, PLXNB2, TTC9C, MAPT, CAPNS1, MYH9, HAX1, NUMBL, DNAJB4, RPS7, NDRG1, SH3GL2, RAPGEF4, MSN, CD59, C1QC, CNN3, EPHB6, AQP4, RPN1, FASTKD2, GFAP, HINT1, GNA13, NUP93, AP2B1, HP1BP3, GARS1, EIF5A, SLC7A8, TNC, MAP2, MARCKSL1, SGPL1, SLC2A1, ACSL6, FN1, TMT1A, SPART, LY6H, CLIC4, ARFGAP1, TMED9, LMNA, EEF1B2, RUFY2, ERGIC1, DTNA, TCEAL6, ARMCX3, CHRM1, TJP2, CRYM, ITSN1, PIP4P2, AKT3, RAPGEF2, TAB1, GLIPR2, DST, RAE1, GLTP, NDUFB6, UBA6, ALDH4A1, LYRM4, NLGN3, PCYT1A, ANXA1, RAB1A, SNCB, SEC61B, PITPNC1, TAGLN3, IQSEC1, MXRA7, ABCD3, AP3B2, PSMA5

Column: CTM2-15-e70449-s002.xlsx-Table_S18-Unnamed_161
Genes (379): ATP2B3, TMLHE, GCN1, SRSF2, WDR7, CAPN2, EPHB6, CNRIP1, PSAT1, EIF3K, C3, EIF4A1, TRAPPC5, NT5DC3, CNR1, MADD, GCLC, HEPACAM, HSPA1B, ANXA4, H4C2, TECR, SH3GLB2, CBR3, VIM, ZNF207, CNN3, CUL5, CRYL1, GNAS, TLN2, HNRNPK, ABCD3, MECP2, ALDH3A2, CDV3, FNTA, CP, HNRNPU, HP1BP3, SLC44A1, ANKS1B, NDRG1, SHANK1, IARS1, AK5, GSK3B, COX6B1, FCSK, HAPLN1, XRCC5, VPS26B, SFPQ, DLST, ACAD9, LY6H, SUCLA2, NSF, MTCH2, DYNC1I2, ATP5F1A, UBE2V1, CDIP1, PDF, PLS3, LHPP, NCOA7, CPPED1, TMEM132A, FARSB, CLDN11, HDGFL3, OGDHL, PDHX, IGSF1, CNDP2, TRAPPC3, MTCH1, COPE, HSPA2, NDUFA10, PADI2, TRIM28, PHYHD1, HNRNPH1, TPPP3, NLGN3, MACROH2A1, PDHA1, RAB3GAP1, AQP4, SNCG, FABP3, ALDOA, A2M, RAB11FIP5, NDUFS2, CPM, CBR1, SDR39U1, EIF1AX, ACTN2, CHRM1, MDH2, PPP1R12A, EFL1, GRIN2A, GLS, ITIH4, TRIM25, PBXIP1, DMAC1, RASAL2, ANXA1, RPS18, DDX39B, ECHS1, INPP4A, CYB5R2, PGRMC1, DPP6, APIP, PCMT1, ADGRL1, EHD3, DHX15, PRDX6, HSPH1, PHKB, MTARC2, FABP5, LSAMP, ST13, SLC25A12, DGKA, TBC1D24, MACROH2A2, GFAP, DNM1L, HMGB1, PRKCG, PLPP3, ATP6V1B2, FLNA, IGSF8, UBE2Q1, APEX1, FUBP1, GNA11, FBXL16, PRKCB, RDX, EIF4G3, PANX1, NAPG, INA, TPRG1L, PLCB1, TF, TAGLN, GHDC, TACO1, SERPINF1, BAIAP2, NUDT21, C1orf198, CTSB, ANXA2, PIP4K2A, HNRNPC, RPL10A, SYPL1, MYO1C, CKMT1B, FSD1, FKBP3, PHB1, CAPG, ATP5F1B, MT-CYB, DCTN2, SNCA, HDGF, PACSIN1, PLIN3, UCHL1, OGDH, ERP29, RELCH, TRPM1, MAP2, ACO2, PRDX5, MARCKSL1, BAG6, TSLIG3B, DDI2, SHMT2, HNRNPA1, NECAB2, ITGB1, PGLS, HEBP1, GDA, TLN1, TMX3, SNRNP70, MAOA, PDP1, AGT, HSPA12A, AP2B1, LMTK3, CDH13, OXR1, SPR, LMNA, PGAM2, PHGDH, SH3GL1, TAGLN3, GPR37L1, PRKDC, LLGL1, CNPY3, RUFY2, NID2, PLXND1, SYN2, MANF, IRGQ, PAK1, AZGP1, XRCC6, NDUFS3, SRSF1, PDK3, CSDE1, ARHGEF2, RNH1, ATP5F1C, MAOB, DNAJC6, ATCAY, CSRP1, PTGDS, TUBB3, RCN2, SYNGAP1, VCL, NUBP2, PIP5K1C, PC, MAP1S, PLEC, IGLL5, DHX9, TCEAL5, FN1, PRDX1, MOG, TJP2, ACOT7, H1-4, WDR1, MPP2, SSB, ACTR3B, TAGLN2, ATPAF1, UMPS, BLTP3B, COPB1, FLNC, LARS1, HNRNPF, SYNJ1, AAK1, PSIP1, HNRNPM, MATR3, LMNB2, PAFAH1B3, VTN, HSPA9, NUMA1, DDX17, UGT8, UQCRC1, NAA10, CLIC4, LGI3, ME3, CPE, FBLN1, ROGDI, GSTO1, GMPR2, RNF11, HIP1R, FGA, PYGM, PFKP, ALDH1A1, MT-CO3, BCL2L13, QKI, H2AZ2, GABRB1, FARSA, GNG7, MSN, NDUFS5, ITPKA, AHNAK, SERPINE2, PLCG1, CLEC2L, RCAN2, RTN3, CD44, BDH1, ACSF2, FH, MSI2, VCAN, MYO1D, REEP5, P2RX7, HNRNPR, GTF2I, GSN, EPB41L2, FGG, LMAN2, OLA1, ATP6V0D1, RELA, ALDH9A1, PSME2, LRPPRC, SAMHD1, ALDH4A1, TPI1, FMN2, PRPF8, HINT1, GRHPR, ANXA5, ASAH1, HYCC2, SCG3, IDH3G, TOMM40, ANKFY1, AKR1A1, ADAM10, CRYAB, GNA13, WDR45, DMXL2, GAA, HAPLN2, CD200, CHGB, ATP6V1A, RRAGC, CNTNAP1, SERPINH1, IARS2, EZR, CADPS, CD59, UBA1, MAP4, TNC, ILF3, PDLIM5, ETFB

Column: CTM2-15-e70449-s002.xlsx-Table_S18-Unnamed_168
Genes (203): CLUH, PC, CSTF2, PPFIA4, CAMK2D, LGALS1, STIM1, PHYHIPL, TRIM46, NUDCD3, SCN2A, CACNA2D2, RBBP9, UFC1, SCAMP1, TPBG, C2CD2, LGI1, RBM39, MPI, PCBP2, HNRNPK, CARM1, EPB41L2, ME1, DMTN, ALDH4A1, SEC11C, CLCC1, SAMM50, PPP1R11, HACD3, SYNJ1, HBD, ARVCF, ETF1, HAPLN4, PIP4K2C, GLRX5, ANKS1B, CMAS, VSNL1, MYEF2, CCS, GPC1, SORCS2, NADK2, FIS1, MSN, TJP1, KIAA0513, SRP54, PLCXD3, DNM2, ATP13A1, VARS1, MYCBP2, SCLY, CPNE9, PRKAR2A, L1CAM, SUB1, WDR82, CRYL1, IGSF21, PDK3, MIA3, MAP1B, NUDT21, CLCN4, BDH2, UBE3C, SCN1B, TOP2B, ME2, MRPS30, AGAP1, ACADVL, LZTS3, RTN4IP1, PODXL2, TECPR2, CAMK4, TNIK, TOMM20, TCF25, EFHD2, PGAM1, TMEM65, RHOT2, SLC32A1, CHL1, XRCC6, DYNC1I1, MAGED2, ADIRF, PDPK1, SRP14, CIAO1, GRK5, LZIC, PUDP, OGDH, ALDOC, GATM, STXBP5, TRAPPC9, KIAA1671, ACTN1, EIF5B, CPT1A, SON, BAG3, CCDC177, RPA3, DCPS, FIBP, H2AX, PYCARD, SLC12A2, SLC4A1, ALDH2, ACTR1B, KCND3, TAX1BP1, APOH, ATP2B1, SFXN1, NCS1, BRINP2, UBA5, PEPD, LAMP1, HNRNPA3, APOL2, MTMR1, CDH13, DYNLL1, ALG2, VPS39, BTF3, CCAR1, GALM, CRK, CKMT1B, TMEM33, WDR1, EPHA4, SYN3, VCPIP1, EFEMP1, GSPT1, DENND5B, PDE12, PRXL2A, HSPA4L, COL1A1, TTPAL, TOR1A, KHDRBS1, COXFA4, ALS2, PDE6D, CAPS, RPL37A, DKC1, PPM1F, USP10, ATP5PO, RPL31, SEC14L2, ELAVL4, CLIC1, CNTNAP2, CSNK1A1, MT-CYB, MECR, HPCAL1, NTRK2, SNX1, PLXNA2, ATG3, CFB, ESYT1, GUCY1A2, MAP2K7, MYL6B, GHITM, LETM1, MATR3, ARL8A, RBMX, NME2, SRSF1, SEPHS1, CD99L2, CPNE6, FUS, PIGT, PSMF1, RNASET2, RIDA, TBCD

Column: CTM2-15-e70449-s002.xlsx-Table_S18-Unnamed_175
Genes (265): LRG1, CELF1, AJM1, HSPA2, HNRNPA1, RPA3, GDAP1, GUCY1A2, LSM8, BCAP31, SYNJ1, SLC22A17, PCBP2, DDT, FBLN1, MAGI3, ATP1B2, PAFAH1B3, SEC14L2, MYCBP2, PABPN1, TMEM65, OMG, DKC1, ATL1, HNRNPU, PHYHIPL, LUC7L2, B2M, RPS26, MOBP, RALY, CCZ1, APOL2, TMED4, KCNC1, PIP4K2C, OGDHL, CCDC91, HEXB, CNTNAP2, MYO5A, H2AZ2, HRAS, LAMB2, OXR1, CHN1, VAPA, AGAP1, RFK, DDAH2, SNRPD3, ARCN1, FUS, NAPEPLD, ETFDH, ATP2B2, SUB1, NDUFV1, WDR44, GAB1, ELAVL4, BIN1, LGI1, HINT2, ARL8A, CAPG, SLC9A1, C11orf68, DYNC1I1, SAR1A, MAP4K4, SEC63, HAPLN4, NPTXR, COL1A1, NDUFB11, SNX1, BMERB1, H2BC7, ATP1A2, NPC2, CAMLG, CCT2, GRB2, IQGAP1, AK2, CLCC1, CMAS, TAPT1, RASGRF2, OGDH, CHM, BCAS1, GLS, OPHN1, RPE, SFXN1, SF3B2, PHKA1, NDUFB3, VIM, STMN1, PAK2, AIFM3, SRSF2, VPS4B, APOD, OSBP, ERMN, XRCC6, REXO2, NUP93, RAB22A, ALDOC, LAMTOR5, DYNC1LI1, LRRC40, DLAT, TJP1, PSMA7, RHOT2, CZIB, NT5DC3, L1CAM, PHGDH, HNRNPA3, LPGAT1, CPT1A, PLEKHB1, STXBP1, SPTBN2, H4C2, MECR, NADK2, EIF5B, DNM2, PPM1B, MVP, GOLGA7B, HNRNPM, FIS1, ME3, NTM, GNPDA1, MAIP1, CD44, DGLUCY, ALCAM, DAGLB, H1-10, ITPR1, SNRPD1, COPZ1, RPL32, PUDP, NDUFC2, LETM1, UNC5A, NDUFB5, CEND1, GON7, CADPS, CARS2, SUPT16H, H3-3A, PTK2B, HAPLN2, PHF24, ATP2B1, VBP1, PC, RNASET2, RABL6, HTATSF1, CRYAB, MRPS30, SF3B3, ME2, PSMD2, FSCN1, RBBP9, ECI2, HNRNPH1, DYNC1I2, HNRNPL, IDH1, ATP1A1, CNP, MARCKSL1, EPRS1, PRXL2A, MAGED2, LONP1, ACADVL, RANBP9, CSNK2A2, ALDH2, CD82, YLPM1, VPS33A, LMNA, GABRB2, RBM4, BTF3, RRAS, AARSD1, SNAPIN, GLUL, ACTR1B, CDIPT, GLOD4, SRSF1, ESYT1, UFSP2, DNM1L, RAB3GAP2, ATP6V1H, THY1, GHITM, RPL36AL, TRIM46, COMMD2, RTN4IP1, ARPC5, SEC16A, CDH13, NUDT21, BTBD17, MEAK7, RPL18A, PLCB1, CSNK1E, LIN7C, CAB39, TGFBI, SNX6, SLC25A4, FUBP1, CAP2, DPP10, DCUN1D3, CYP51A1, ATP2A2, NUDCD2, PPP1R11, VPS28, TNPO3, PGLS, CHMP1A, DYNLRB1, MECP2, DKK3, SYAP1, CYB5R2, CLIC4, UFC1, ESYT2, SYTL2, SLC2A13, SLC3A2, TOR1A, SBDS, CAMK1, CPM

Column: CTM2-15-e70449-s002.xlsx-Table_S18-Unnamed_182
Genes (284): GOLGA7B, GATM, PSD, GBA2, NDUFS5, MIA3, PAFAH1B3, DMTN, DPM1, DLST, PHYHD1, AKAP1, HNRNPM, NDUFV1, PHKB, TAMM41, NPTXR, CRMP1, SLC8A2, ICAM5, LGI3, HSPA4L, DYNLRB1, SGSM1, ZDHHC5, SLC4A8, RFK, HARS1, CPNE5, TNIK, ABCF3, EPRS1, VAT1L, PODXL2, RBMX, TPP2, PPP1R11, ATP5IF1, ATP1A2, PDE1A, GLOD4, GNAI2, OXR1, CAMSAP1, DYNC1LI1, DKK3, L1CAM, NDUFB11, TBCC, PSMC5, DNM2, SV2B, GSR, CARS2, RPL32, FDPS, LGI1, XRCC6, TUBAL3, NAT14, ACAN, VCPIP1, MAPK1, SRSF2, CD44, ETFB, CDC5L, ALDOC, DLAT, EPHA4, SNRPD1, FERMT2, STXBP5, NEFL, HNRNPA3, ATP5MG, NUDT21, DECR1, PUDP, NCKAP1, NADK2, PMP2, TRIM46, SAR1A, CORO1A, UFC1, AGO2, PLEKHB1, MAGED2, ADGRL3, IQSEC3, ALDH4A1, MRPS30, HADHA, MBP, PLXNA2, AGAP3, PC, RBP1, HLA-DRA, NUDT3, PHB2, EIF2B5, DRG2, DPYSL4, CNTN2, TFAM, GRM1, OGDH, THEM6, RAB27B, NAP1L1, ME2, ABHD11, BCKDHB, VSNL1, ENPP6, PPM1B, RABGEF1, HAPLN4, FASN, NAPEPLD, VARS1, LSM8, UBR4, GRB2, ETF1, PRDX3, SORBS2, NDUFB3, DIP2B, HAGH, RTN4IP1, MAP1B, DKC1, ACADVL, CCDC177, TCEAL5, SH3GL3, PRKAA2, TMEM65, ATP5F1A, PPP3CA, CBL, CDIPT, SRR, RAB15, OPTN, GPSM1, GOT2, NCAM1, TPM3, CRYM, NEFH, MECP2, ERLEC1, SYN2, AP3B1, UBA5, PGM1, SLC12A2, CD99L2, PLIN3, PDXP, STMN1, CNTNAP2, RHBDD2, ABHD12, NT5DC1, LY6H, RPA3, MAP2K1, CRYL1, BANF1, ACBD3, OSBP, PSMB1, RAB11FIP5, EIF2AK2, COL6A1, UQCRC1, PSME1, SNAP25, SCN1B, GANAB, MRPS18B, MYO5A, SFXN1, CADPS, PURB, CCDC6, GAK, PSME3, ITPR1, CAPS, HEXB, NDUFS1, CAMKV, FKBP5, HAPLN1, VTI1B, CAPG, RPL36AL, CDH13, ZYX, ABLIM1, CAMK2D, LZTS3, ACTR1B, NECAB2, CASTOR2, BTBD17, NTM, GUCY1A2, TECR, OGDHL, SHISA4, DYRK1A, CACNA1B, ANXA11, SLC4A1, TGFBRAP1, ETFDH, COX6C, ATAT1, NEFM, PPA1, SEC14L2, CPNE6, CCT6A, RPL28, CHN1, SRSF1, MATR3, CRTC1, SNX5, UBA2, FLOT2, RPL37A, SCAMP1, APOE, LAMP2, ATP2B4, CPT1A, CYB5R2, PEPD, SYNJ1, ESYT1, MZT2A, PPFIA4, HPRT1, ATP2B1, PALLD, MECR, PDK3, RNASET2, CPNE9, LPGAT1, ATP8A1, VPS39, SHANK3, PLCL1, RIDA, PMPCB, BCAS2, VGF, CEP41, PDE2A, DCTN4, STXBP1, GHITM, ACO2, GMPS, HLA-A, PRKCE, CPM, HNRNPK, EFHD2, PODXL, EEF1G, ITPKA, GOLPH3, TMED2, GNPDA1

Column: CTM2-15-e70449-s002.xlsx-Table_S18-Unnamed_189
Genes (221): TRIM46, FBXL16, SRSF1, RPS19, MAPK1, KLC4, BCL2L13, TPR, MAPRE2, GABRG2, JPT1, NELL2, APOH, DMXL1, RPL13, MAP2K7, IFI30, RPS15, PLCB1, AZGP1, SEC23IP, HS1BP3, NCSTN, HNRNPU, CD44, RPS3, MCFD2, ACTR1B, SOD2, ABHD14B, COMT, XRCC6, ERAP1, PAK2, SPTBN2, PODXL2, HSPH1, RABGEF1, CHN1, MAPRE3, ANXA2, HACE1, ALOX5AP, COMMD3, TAGLN3, SV2B, FARSA, PIP4K2C, GLOD4, HAPLN4, LSAMP, WASL, PSPH, MECP2, COMMD2, FSCN1, CD99, SHANK2, MYCBP2, GBP1, TOP1, DYNC1LI1, NBEA, PHKA1, CMAS, MCEE, CRK, BORCS7, HEXB, PPP1R11, PHYHIPL, ALCAM, CDC50A, RPL28, LAMB2, TUBA3C, GNPDA1, NTRK2, PCBP2, LIN7C, DNM2, BCAP31, TSN, CADPS, SORBS3, RALY, PPM1B, AHSG, PRKCG, XRCC5, SNRPD1, CNOT1, KCND3, NME2, NEFM, UBA5, ALDH2, COMMD4, EIF2A, CCDC127, CD38, FIS1, ATPAF1, CARS2, FABP7, PSMB1, SAR1A, LMNB2, SLC7A10, FSD1, FDX2, TRAPPC9, CD99L2, PARS2, ELAVL4, LCMT1, CAB39, LRP1, IGFBP7, GPC1, ARHGAP32, CBL, DHX9, OGDHL, TMEM65, LY6H, CCDC177, PURB, TAGLN2, MRPL43, VAPA, B2M, PABPN1, MECR, ARCN1, DFFA, GLO1, UNC5A, RTN4IP1, CTSB, GSR, TGFBRAP1, UBA1, BCLAF1, HLA-A, SNX27, ATP2C1, PHKB, ATRN, PGD, CNTNAP1, OXR1, VDAC2, ATP5MG, CNRIP1, CAMK1, SF3B3, RNH1, GCLM, L1CAM, CLIC4, PCCB, C4BPA, RALGAPA1, GNAI2, CPM, PML, RPL32, HACD3, DDX17, LSM8, PSMA5, SPG7, UFC1, IMPA1, RBBP9, HSPA4L, CDIPT, TAX1BP1, DKC1, NUCKS1, PDE6D, BANF1, RAB2A, LMNB1, ASAH1, TGFBI, MAP2, CHL1, YLPM1, MEMO1, NLGN2, SERPINB1, SERPINB9, CD14, RUVBL2, RPA3, WDR1, RASGRF2, ALDOC, ACSS2, EIF1AX, COL1A1, CLDND1, LAMA5, EMC2, PSMB5, L3HYPDH, ACTR3B, EIF4A1, SYNJ1, CNTNAP2, NUDT21, GNAS, TPM1, DYNC1I1, PPM1A, HNRNPL, BTF3, TECR, PUDP

Column: CTM2-15-e70449-s002.xlsx-Table_S18-Unnamed_196
Genes (174): NUCKS1, KLC4, EPHA4, ABCD2, CPNE9, CAMK2D, ACTR3B, CCDC43, MPP2, MAP1A, PMP2, HNRNPA3, PPFIA4, RAB15, PHYHIPL, SF3B3, HARS1, PSMD7, SERPINE2, WNK1, OXR1, PLPPR2, ARAP1, KATNB1, EIF1AX, WDR91, DYNLRB1, AP3B1, FBXL20, AJM1, GABBR1, DYNC1LI1, OAT, SERPINC1, TPPP3, SCLY, SRSF1, ATPAF1, PYCR3, RASGRF2, MYCBP2, CHORDC1, COQ10B, HNRNPL, SEMA6D, XRCC6, NEFL, PSMA2, CAMSAP1, TST, RPL36AL, CSNK1A1, PRKDC, TUSC2, CFB, VPS35, AGAP1, APOH, MAPK1, AGRN, PIR, HS1BP3, TUBA3C, ARL8A, VBP1, IAH1, NT5DC3, HAPLN4, MAPRE2, RBM39, TMEM65, TRHDE, RCSD1, SKP1, PHKA1, MPI, CD14, DNM2, NPTN, ATP6AP2, CAMK1, RAD23B, MIA3, TMED2, TRMT112, NCSTN, STXBP5, SERPINB9, QDPR, EIF5B, AP2B1, WDR7, PRPF19, CCDC177, SLC17A6, ALDH1L1, MOBP, RDX, EIF3F, ARHGAP44, LTN1, EIF4H, HTT, TUBB3, ACAT2, SAR1A, NEFM, LAMTOR3, MRPL19, HADHA, BTF3, HACE1, HTRA1, ABHD12, AGO2, LGALS1, PSMB1, SFPQ, PCP4L1, PHKB, COL1A1, GOLGA7B, SLC7A10, CD99L2, CCT8, CADPS, GATM, TOMM7, MAP1B, HSPA4L, ACTN1, UQCR10, TMEM167A, TBCD, UBR1, CSNK1E, CHN1, HACD3, DYNC1I1, TOP2B, GARS1, CDC5L, SLC4A1, GDA, ADIRF, SHISA4, UPF2, ALDOC, COL1A2, NDUFS2, PGRMC2, RPL32, VDAC2, NUDT21, MBLAC2, ALDH4A1, CYP51A1, RAB3C, AP2A1, LRBA, PPM1B, STXBP1, HK1, ABHD17B, MARK2, PPP1R11, VPS45, TXNDC5, SV2B, LY6H, NAPEPLD, PODXL, QPRT, RTN4IP1

Column: CTM2-15-e70449-s002.xlsx-Table_S18-Unnamed_203
Genes (486): ASPA, C2CD4C, OXR1, SFXN3, USP11, PSMC3, L1CAM, RPL31, DDHD2, TLN2, GNAO1, EPB41L3, H4C2, MCEE, MAP7D1, CADM2, DCTN1, GPRIN1, AP3B2, NID2, ATP6V1H, PYGM, INA, SCN2A, ANXA2, SLC8A2, HNRNPK, LPGAT1, SEC61B, HLA-DRA, UQCRC2, ALCAM, SLC12A5, DHX9, AHNAK2, ATIC, HBB, IQGAP1, RPL28, DYNC1I1, TBC1D24, SYNPO, PDPK1, RPL32, SVIP, PGAM1, SHPK, PIP5K1C, HNRNPH1, ATCAY, LCMT1, SRSF2, COMMD2, DPP10, LAMB2, RAB3A, RPL4, MGLL, AKR1A1, TUBA3C, BANF1, LMNB1, ATP6V0D1, ARL15, SLC12A2, CD99L2, FAM120A, SBDS, RAP2A, GRHPR, SMARCA2, PGM2L1, HDAC2, DDAH2, PCCB, RPS3, TIPRL, AP2B1, LAMA2, MECP2, GPHN, SYNGR1, EEF1D, ADK, DCPS, SCYL1, LMNA, APMAP, ABHD10, SERPINB1, NAPG, RPL35A, MPP2, CARNS1, NDUFS1, ABHD14B, H3-3A, PSD3, TPR, FABP7, CALB2, RNH1, RAB3GAP1, IQSEC1, PRKCG, ANP32A, PPIL3, NADK2, NDUFS8, PRKAR2A, DRG2, INPP5J, PURB, AP2A2, PVALB, ME1, FABP3, NPTX1, RPL13, BTBD17, MTHFD1, NT5DC3, BASP1, HIBADH, HYOU1, ARHGDIA, NCAM1, ALOX5AP, SLC1A2, STXBP3, NAP1L1, ERP44, UBE3A, IDH3B, LYPLA1, GCLC, UBA2, HNRNPU, RPL37A, JPT1, RPLP0, SEPTIN11, SV2A, PPT1, RFK, BCLAF1, CRIP2, RRAS, EIF1AX, UFSP2, TRIM46, FTL, PALM, L3HYPDH, LGI3, GCN1, BCAT1, SNCG, TAGLN2, NONO, H1-10, ILK, CNP, NUDT21, CSNK2A2, HNRNPD, TIMM10, SAFB, CMAS, TBCD, RHOT1, AP3S2, NRXN1, UBE2N, MPI, ACTR3B, MICOS10, RAB8A, PPA2, RNASET2, CEP170B, NTM, MOBP, PCYT2, IFIT3, PLPBP, BCL2L13, PACS1, TJP2, IST1, COL1A1, WDR7, RBM39, ARHGAP1, BUB3, CCAR1, SNRPB, SYNGAP1, CPT1A, FLNC, KLC4, H1-0, LIMK1, PUDP, NDUFAF3, RPS11, AMPH, FBXL16, PYCR3, ME3, ASRGL1, RBMX, HBD, SNRNP200, RPS18, SCN1B, CAMK1, UBE3C, PPIB, DPP6, DYNLRB1, ASS1, NUDT14, QKI, GDAP1, LRRC75A, LDHA, PLP1, CAND2, MAPRE2, GNB2, ATP5PB, PHF24, ESYT1, DNAJC6, ADAM22, HRAS, SLC30A3, SEPTIN4, CPM, ACTR2, STXBP5, NUMBL, OMG, LNPK, MECR, SYT1, RHOT2, TARS1, TJP1, ARHGAP32, MARK2, QDPR, MATR3, ATP2B4, FEN1, FBXO2, RYR2, DDX17, SYN1, HLA-A, MAG, HNRNPH3, SYNGR3, ACSS1, HNRNPA3, SMYD5, SLC6A11, ADD1, SCLY, NDRG4, GIT1, RASGRF2, TSLIG3B, SLC25A25, MYH9, XRCC5, XRCC6, SSB, SLC2A1, LIN7C, TMX3, TAMM41, SYNCRIP, ATL1, GALM, CNTN2, PRKCD, ACAT2, PSIP1, GFRA2, RUVBL1, HNRNPM, HNRNPL, CPE, ANLN, ATP5MG, ACOX1, ILF2, SNRPD1, DYNC1LI1, SNRPD3, FKBP15, C4BPA, TTPAL, STXBP5L, DDX3X, WASHC5, RPL36AL, AAK1, GDA, CAPNS1, LAMA5, FHL1, MACROD2, PCCA, STUM, ATP1A3, UNC5A, ALDH1A1, RAPH1, MTCL3, RPS13, GNG2, PPM1B, SUB1, SPARCL1, CORO1A, LSAMP, PMP2, COPB1, CAVIN1, TTC1, SNX5, NDUFA13, CAMSAP3, CRKL, H2BC7, PPP2R1A, PRCP, CPNE4, GAA, MAL2, NCAM2, GHITM, SLC22A23, CPNE5, LGALS3BP, LAMC1, AJM1, VPS26B, PRKDC, ALDH1L1, CNRIP1, CYB5R2, MAPK3, MAGED2, HEXB, CHL1, ARCN1, GPR37L1, LGALS1, NUCLEOLIN, DDT, DNM2, CARS2, HNRNPDL, AP2M1, MAP1B, GNAI3, MYEF2, LY6H, KCNA2, ALDOA, SRSF1, TRIM28, RPL7A, GPM6A, PGRMC1, TINAGL1, UCHL1, PCBP2, SHISA4, CNTN1, SLC4A1, TGM2, ELAVL4, RNASE1, SFPQ, HP1BP3, SERPINC1, MBOAT7, ATP6V1A, CHGB, MVP, PGK1, ATP6V0A1, PRKCB, ILF3, HSPA12A, CACNA2D1, MIA3, PRPF8, PPP1R9B, TRAP1, SHMT2, NRXN3, HDHD2, CTNND2, THY1, RPS16, RAB15, VPS4A, PRRT2, RPSA, GSDME, STX7, TMEM65, TMSB10, UFC1, LMNB2, RTRAF, CADM3, RPN1, MACROH2A1, RPS9, UBE2V1, PSPH, DLG4, VGF, G3BP2, GFOD1, FUBP1, KBTBD11, CMPK1, PLXNA1, RAB3C, DDX6, SLC1A4, SIRPA, RTN1, OSTF1, SLC17A7, NECAP1, PPP1R11, HMGA1, PTK2B, CYFIP2, BAIAP2, ANXA6, NECTIN1, DSTN, AK1, CAPZA2, TAB1, TBC1D13, AKAP12, ACTN2, MAGI3, RALY, MARCKSL1, ELAVL1, RPS20, SPTBN2, SYN2, FH, DDX39B, ANK2, DKC1, PPP3CB, PPA1, GMPPB, CPT2, PTGES2, MAP2, GDAP1L1, SYNJ1, DNAJC5, NDUFB11, GHDC, LETM1, TUSC2, GPD1, ACSL6, PRXL2A, DEK

Column: CTM2-15-e70449-s002.xlsx-Table_S18-Unnamed_210
Genes (453): THNSL1, LRRC7, ANLN, GDA, PRKDC, CNTN1, XRCC5, A1BG, RAP2A, USP7, ACTR3B, PPP2R1A, NAP1L1, XRCC6, ALDH1A1, VPS29, SNX18, ACTN2, AIMP1, DYNC1I1, MYO18A, KIF5C, MCTS1, MICOS13, LMNB2, PIR, MATR3, PSMA5, NECTIN1, CARMIL2, TARS1, SRSF1, MGRN1, KCNC2, NUP93, AHNAK2, DCPS, ADD1, CCDC136, MPI, SYT7, TTC1, HNRNPM, DYNC1LI1, APOD, PDE6D, CPM, PFAS, COPS7B, SLC12A5, NUDT14, NDUFB11, FLNC, STXBP5, TXN, SYNJ1, QDPR, PCDH9, TMEM109, DBN1, LSM1, FDPS, KIF5B, MAPK3, CCT6A, UQCRC2, IST1, RAB3C, SH3GLB2, HACD3, TMEM65, DST, TUBA3C, UBR1, H1-4, IQGAP1, RAD23B, COMMD2, MAPRE2, WASHC5, DPP10, SYT2, LMNA, PCBP2, ALDOC, VCPIP1, PPP3CB, SYNGR3, DDT, FIS1, PLCXD3, LGI3, CMAS, CCT3, FABP7, SDHB, MAP7D1, DBNL, TOP2B, SNX27, SIPA1L1, ARPC5L, ABHD14B, L1CAM, CSNK2A1, NUCKS1, PPP1R9B, BANF1, ABLIM1, NUCLEOLIN, GPD2, RTCA, ILF3, C2CD2L, RNH1, RPA3, BSN, TIMM44, PGRMC1, CST3, DPM1, HNRNPDL, ATP6V0A1, LRRC40, HGS, TBC1D10B, FBXO2, GRK2, ARL8A, ME3, OSTF1, MAGI3, LSAMP, RAB3GAP1, FBXL16, SNCG, GDAP1, ARCN1, IDH1, RABGEF1, BCKDHB, PLXNA1, HNRNPR, DPP6, CACNA2D1, INA, RASGRF2, NCSTN, CA1, FXYD6, RPS16, THY1, RABL6, NUMBL, PCK2, VCAN, PPM1B, PPT1, NCAM2, MTCH2, LY6H, SCAI, TSR2, ANXA6, ME2, SV2A, SNRPD3, SPTB, NIPSNAP3A, GPRIN1, TAMM41, CKB, CPT1A, RANBP9, DFFA, GABRA3, CAMKV, CLCN4, NTM, RYR2, PDHB, PACS1, MAG, HP1BP3, SLC8A2, ACP1, BAIAP2, SCD5, HNRNPH1, NT5C1A, COQ10B, ALDH9A1, DDX6, PEBP1, PRKCB, OXR1, ELP3, CCT4, CRIP2, ARF4, TTPAL, ETF1, GATD3, KNDC1, CAMK1, STK32C, COXFA4, IFIT3, LONP1, CYB5R2, PRRT3, SF3B2, PSAT1, UCHL1, SCAMP5, COL4A1, PIP4K2C, VPS18, LDHA, PALM, PRRT1, IQSEC1, H1-10, RPS4X, KCNA2, MACROH2A1, RIDA, SHISA4, SEC14L2, TPP2, AKAP1, PRPF8, PGP, HNRNPD, FBXO41, PRKCG, MECP2, APMAP, GPC1, MAP1B, ME1, RPL37A, CEND1, PADI2, VPS26B, NDUFAF3, SNX5, SFXN1, CD99L2, CDC42, MBOAT7, ILF2, SYN2, CUL5, RPS7, NRXN1, HBD, MAPT, GNG2, SCN2A, CCT2, CNTN2, MARK2, LNPK, VPS4B, PODXL2, FABP3, DOCK3, MPP1, PRCP, PANK4, RHOT2, ARHGDIA, CYRIB, HNRNPU, CALB2, H1-0, APOH, PIP5K1C, SNRNP200, TIMM10, ARF3, FAM120A, MTMR1, PREP, PDPK1, TMSB10, CLIC1, RPS18, TRAPPC9, ALDH1L1, CTTN, TJP2, USP11, PSMA2, GNB2, LIPA, WIPF2, SRP54, LAMC1, IQSEC3, SLC7A10, STXBP3, NAPG, DCLK1, TPR, CIRBP, PPA1, CPE, ACAT2, ABHD10, SVIP, SEPTIN2, ELAVL4, HNRNPUL2, SYNPO, SERPINC1, CACNA2D2, CAMSAP3, CAPZA2, GNAO1, LRG1, SNRPD1, SLC1A4, HSPA13, DBI, BORCS7, PRRT2, NDUFS4, PUDP, RDX, LRRC75A, FTL, JPT1, SAR1A, TMEM167A, GSDME, RPS19, CEP170B, NDUFA13, PYCR3, DNM2, EIF1AX, FHL1, CAT, PPIB, FAF2, PHYHIPL, STUM, MVP, TUBA8, CAMK4, SEPTIN11, ETHE1, MCEE, ILK, NDUFS3, INPP5J, CHL1, ANXA2, SCRN3, ISOC2, RAB7A, DKC1, ANP32A, FAHD1, FKBP5, C4BPA, DDX1, DAGLB, LGALS3BP, PALS1, RAB3A, WBP2, EIF4G2, AKAP12, SLC4A1, CHORDC1, TBCD, EGFR, AP3B2, PCYT2, VPS4A, GNA11, HIP1R, SF3B3, CTNND2, DDX39B, MAP2, SYNGAP1, RPS10, UBE2O, TMT1A, NRXN3, MAGED2, TRPV2, VPS45, ACSS1, AJM1, HNRNPK, MYCBP2, GJA1, STUB1, CLCN6, ATL1, DSTN, LGALS1, PHF24, CAPNS1, FAM120B, CISD2, DNAJB2, F8A1, AGO2, SLC25A13, DHX9, MACF1, CARNS1, COL1A2, PSD3, YARS1, HNRNPL, DDX17, HSPA9, PSMC4, PYGM, DAP3, ALDOA, PPFIA4, AMPH, CALB1, PTK2B, UBA5, ATP6V1H, MTHFD1, ACSL6, H4C2, DPYSL3, UPF1, NGEF, PARK7, OPCML, SELENOW, VBP1, ASS1, PCLO, WASL, ATP2B1, LAMB2, SNRPB, RNASET2, CNRIP1, NEFH

Column: CTM2-15-e70449-s002.xlsx-Table_S18-Unnamed_217
Genes (178): RSL1D1, PIP4K2C, SLC22A23, BSN, RAB15, ABI1, RHOT2, SLC12A6, RIDA, ALDH4A1, CMAS, RPN1, DNAJC5, LGALS3BP, AHSG, STOML2, LSM7, MGLL, PABPN1, PODXL2, CEND1, IQGAP1, PTPRN, SMARCA2, MAP7D1, C1QC, ARFIP1, ATP6V1H, OTUD7B, FIS1, PDGFRB, ALDOC, TMEM33, PPIB, CNRIP1, ABLIM1, SARS2, MYH9, LCMT1, OXR1, ACTR3B, AMPH, WASL, COL1A1, RAB3C, KCND3, DYNC1I1, PDK3, CD99L2, STMN1, GNAI3, BORCS7, NAMPT, PSMB5, SNX5, EIF3F, RPL37A, C1QA, CAB39, GRB2, MAPK1, ATP5PB, RPH3A, VWA8, GNB5, PRRT2, HTT, ALDH1L1, RTN4IP1, LMNA, SYNJ1, HNRNPDL, AJM1, SERPINF1, CNNM2, CSNK2A2, HPRT1, ARL8A, CHL1, CAPS, LAMA5, RNH1, TNIK, CLCN4, PRPS2, TAGLN2, RPE, FGF12, MCTS1, GIT1, VDAC2, DDOST, SLC12A5, MTMR1, ALCAM, DNM2, SERPINC1, SDHC, PARS2, PDLIM4, PCP4L1, ARPC5, NUCKS1, PSMB10, RNF7, YKT6, ANXA1, EIF2B5, MTHFD1, CEP170B, ITGB1, RPS3A, SMPD3, H1-0, CAMK2D, RAB8A, GLS, PCNP, COMMD3, PPP1R11, MECR, MRPS9, UFC1, PDK1, LRG1, ANXA2, FSD1, SCYL1, CBL, TRAPPC9, AAK1, PNMA8B, TGM2, PDPK1, DYNC1LI1, UBA5, MTX3, BRSK2, TPR, PSMD8, CD44, SELENOT, SYAP1, CHORDC1, SLC39A10, HEXB, TATDN1, USP32, NDUFS7, WDR1, RALY, MIA3, ATIC, HTRA1, L3HYPDH, PYCR3, RAB4A, NAT14, NDUFB11, CCNY, RAB11FIP5, PSPH, AP3S2, REEP5, ARFGAP1, SERPINH1, UQCRC2, LINGO1, TSN, RFK, CPM, TRIM46, RPS16, MAGI3, ADA, AKAP12, STXBP5, DKC1

Column: CTM2-15-e70449-s002.xlsx-Table_S18-Unnamed_224
Genes (242): TERF2IP, SBDS, ESYT1, STXBP6, DGKB, TMEM65, PCNP, FEZ1, SUB1, ACTR3B, WDR1, GSTP1, WDR91, RPS16, TSN, TTPAL, STXBP5, VARS1, FIS1, LPGAT1, UGP2, RPL36AL, SCYL1, ALDH6A1, DNM2, FUBP1, KIAA1191, BANF1, GAS7, LUC7L2, MPI, LRRFIP2, HNRNPL, ATP6V0A1, RPN1, LMNA, SNPH, CDIPT, PSMF1, SOD1, MARS1, MAGED2, GSTO1, NEGR1, CPM, SFXN5, PRKCB, SLC12A2, MGRN1, CLDN11, GUCY1A2, NIPSNAP3A, RPS3, ANXA6, ACAA2, UQCRC1, RPL8, PDE12, PTPRZ1, COL1A1, NRXN3, XRCC6, EPN1, PTK2B, RUVBL2, MATR3, RAB3C, TSG101, GHDC, RPL31, DNAJA3, ASAH1, ALCAM, BRSK2, MCTS1, AQP4, RBMX, TPR, NCKAP1, STOML2, TBCD, SLC41A3, TBC1D24, CCT8, HNRNPD, MIA3, NDUFS7, ABL2, PCSK1N, PPP3CB, HEBP2, EIF3F, ALDH4A1, HMGB2, H1-4, AJM1, ERP44, LTA4H, HNRNPA3, MAGI3, RELCH, CD44, SPG7, ESD, ISG15, FITM2, RPSA, GMPS, MAPK8, CPSF6, L1CAM, PALM, CDC37, IPO9, MBOAT7, VPS39, SEC24C, LAMB2, ARFGEF3, MGST3, RPS4X, OMG, PHYHIPL, STIP1, DYNLL1, CMAS, LGALS1, FKBP5, MAP4, SCFD1, BLOC1S2, ATP6V1H, PDHA1, SMYD5, ABLIM1, HNRNPDL, SHMT2, GALC, DFFA, ARPC5, OXR1, EIF4B, NTM, SLC12A6, H4C2, INA, PCP4L1, ENDOD1, ELAVL1, MAT2A, CYFIP2, HP1BP3, FGF1, MTX2, PSMB1, H3-3A, MRPS18B, DYNC1I1, FSD1, RFK, SFXN1, PSMC1, CAND2, PPP1R11, SLC4A1, MPP1, NDUFB4, NADK2, HDAC2, RPS3A, PHKB, PGRMC1, PIP4K2C, LAMC1, CHORDC1, XPOT, PURB, TMOD2, SEZ6L, REPS1, SYNJ1, RPL32, MRPS30, H1-0, AKR7A2, ELAVL4, RAB21, L3HYPDH, UQCRC2, COX8A, MYCBP2, FABP7, AIFM3, BSCL2, PLCL1, DNM3, CPT1A, PSMA6, GDAP1, MRAS, UBE4B, SUCLA2, DST, WASL, TECR, ARHGAP44, ARVCF, FTH1, MCEE, GHITM, EPRS1, BNIP3L, ALDH1A1, SRSF1, MYL6B, SPTBN1, IDH2, NECAP1, TFAM, PI4KA, FASN, MTCH2, ACTR10, DCPS, TMED9, LY6H, HNRNPU, ARL8A, NAPEPLD, SLC7A10, CYB5R2, PDE6D, FUS, CD99L2, GRM1, FUCA1, ATL1, NACA, VPS52, GPC1, PRKCG, BSG

Column: CTM2-15-e70449-s002.xlsx-Table_S18-Unnamed_231
Genes (267): ARFGAP1, PTPRN, TIMM10, AHSG, PCNP, NRXN3, MRPS30, SYN2, CPLX1, TBC1D24, TF, ACAN, TSFM, CNRIP1, VBP1, CAPZA2, RTN1, ACTR3B, ATP2B1, APMAP, GIPC1, AP2B1, CDC5L, PLXNC1, IDH3B, EEF2, UBE3C, CAPS, SVIP, SEPTIN4, AP3B2, ANXA2, SRC, PPP1CB, CAMSAP3, ANXA1, PPP1R9B, GLTP, HNRNPH1, CRYM, AP2M1, PIR, CTNND2, SRSF1, COMTD1, PRKCG, ISG15, CD44, SH3GL2, TAB1, SLC2A1, RHOT2, CARNS1, NT5C2, HPCA, SNRPF, CD47, CASTOR2, RPLP0, PTPRA, NCALD, TAX1BP1, UFC1, ATP6V1B2, TJP1, ALDH1A1, MPP1, MYH9, DGKB, CYFIP2, PUF60, RPS18, LY6H, TMEM205, ATIC, UGP2, MYL6B, SEC61B, FSD1, AJM1, MYCBP2, WASL, FTL, COTL1, CDC42BPB, C2CD4C, GPRIN1, ALDH4A1, ATXN10, DPP6, IDH1, ARF3, MT2A, PIP5K1C, SHANK2, SNCB, FKBP15, RPN1, PACSIN1, LAMB2, MYO5A, GPC1, ESYT1, FSCN1, RAB3C, RPS7, PADI2, GSPT1, RPL37A, FLOT1, THTPA, ENPP6, NT5DC3, MTMR1, TPR, ALDH1L1, USP10, RPL36AL, ACYP1, COL4A1, SYNGR1, LIMK1, ANXA6, TPM1, ETFB, COX7B, NID2, AP2A2, NADK2, MAPT, ITSN1, NEFM, MCTS1, MARCKSL1, LMBRD2, VDAC3, ATL1, MAGED2, SLC8A2, DPP10, MTMR10, NNT, GNAO1, TSR2, DDX3X, TLN2, LGI3, CTNNB1, SYNJ1, LIN7C, L1CAM, C2CD2L, RPL28, MTCH2, CALB1, RAB1A, DNM2, PALM, RPS28, RAP2A, CNTNAP2, DYNC1I1, DYNLRB1, HEXB, LAMC1, ARCN1, LGALS3BP, MVP, RNH1, AKAP5, CRP, CHCHD3, RPL13, SEPTIN2, JPT1, HRG, MSN, GCN1, ACOT13, SCLY, CTNNA2, FLNC, FXYD6, TAGLN2, PCYT1A, CD99L2, PTK2B, TMEM65, COL1A2, CD200, CLIC1, UBR4, NEFL, ADD1, PMP2, LSM7, FARSA, ACSL6, TRIM46, MACROD2, ALDOA, CADM3, LRG1, OXR1, HADHB, MRPL46, GNAQ, WDR7, WNK2, CEP170B, LRRC59, BANF1, OPCML, BCAT1, ANLN, FBXL16, NME2, GNB5, SESTD1, PRRT2, SHANK3, CHL1, RPS16, EEF1D, TJP2, HMGN2, HMGA1, GJA1, AGAP1, STAM, ATP6V0A1, COL6A1, SNPH, NECTIN1, PSMD14, CAMKV, CLDN11, TMX1, SYT1, ECSIT, NUMBL, NTM, SCG3, DYNLL2, SLC17A7, WDR37, DST, RPL21, DDOST, SYN1, LETM1, GPD1, MIA3, PIGT, DDT, DAP3, SIPA1L1, ATP5MG, HLA-A, CLIC4, NEFH, GDA, GOLGA7B, SLC4A1, INA, MECR, ANK2

Column: CTM2-15-e70449-s002.xlsx-Table_S18-Unnamed_238
Genes (197): RPS21, NTM, PODXL2, PCP4L1, RPS8, DDX3X, FUBP1, ACOT13, APOH, SOD2, CRYL1, ARCN1, PPFIA4, RPL13, RPL28, PPP1R11, RIMS3, ALDH2, RPS18, TRIM46, CPE, MAP6, NAPG, VPS26C, ASPA, NUTF2, PCYT1A, COL1A1, CAMK2B, SLC12A2, MFF, SNX1, DLD, SLC7A10, HACD3, UBA5, RHOT2, LRP1, NIPSNAP2, EXOC6, ERMN, DNM2, ESYT2, GPC1, PDCD6IP, PPM1F, DGKG, CHMP4B, FUCA1, FDXR, RMND1, CBR1, PRUNE2, CSNK1A1, CKMT1B, SERPINF1, NCAM2, USP14, ETFB, FIS1, PLEKHB1, RNF214, SUB1, TRMT10C, CNKSR2, RPS7, PSMB1, SLC32A1, CNTNAP2, RAB8B, CD99L2, NECTIN1, VGF, NRGN, PTGDS, UBA6, TMEM65, THEM6, CCT6A, PLCL1, VTI1B, NAP1L1, GRIA1, AKR7A2, YLPM1, SVIP, SLC44A1, NCKAP1, ARHGAP26, PDPK1, FARP1, EEF2, CCDC177, FLOT1, PYCARD, SCN1B, MLF2, PTRHD1, CASTOR2, ATP5MJ, DNAJC5, RAB18, DHRS7, SYAP1, ECH1, MRPS18B, BIN1, RABL6, SEPTIN3, SRSF10, LDHA, CNRIP1, TPP1, STX12, OPALIN, NTRK2, UQCRC1, SDHB, PRKN, CSTB, NDUFS2, SIPA1L1, EXOC5, LAMB2, MMAA, PIGT, PIP4K2C, LSP1, HEXB, NCALD, DPYSL3, CBL, WDR47, CDC37, MGST3, ITSN2, RIMS1, RASA2, PRR36, THEMIS, GABRG2, TGFBRAP1, CCT8, HNRNPH1, SIRT2, AK2, GATD1, NDRG1, NME2, SELENBP1, PHB1, GLIPR2, CADM3, PCCA, CALR, NT5C1A, SLK, CDIPT, SLC25A13, PRMT1, SEZ6L, SAMM50, GRB2, SRSF1, TTPAL, UFC1, RPS3A, SNX27, CORO7, CHL1, RPS20, IGSF21, METTL26, RPL32, PSMD6, RPL36AL, NSF, AP1B1, STXBP5, TPD52, ACTN1, PALLD, PSMA1, MPRIP, TECR, GFOD1, SRP14, VPS4B, RPL23A, LAMP2, ITFG1, L1CAM, IGSF1, GSPT1, KYAT1, LLGL1, HNRNPL
